Source: Rummagene, which extracts columns of genes from supplementary tables. Genes are given as human symbols even where the study used another organism, and not in the table's order.

Genes (5): C4A, C2, C6, C5, C3
Column: 204_2020_2927_MOESM1_ESM.docx-1-Concentration
Caption: Supplementary file1 (DOCX 515 kb)

Paper: PMC7655571
